Paper: PMC7350012
Source: Rummagene, which extracts columns of genes from supplementary tables. Genes are given as human symbols even where the study used another organism, and not in the table's order.

Column: vaccines-08-00256.nxml--Restriction_Factor
Caption: is still unclear, they are not represented in this diagram but are indicated in **Table 1**  WNV restriction factors in mammalian cells: affected step of the viral replication cycle, mechanism, and modelsPKRViperinOas1bIFITM2IFITM3ISG15ISG20IFITsIFI27l2aTRIM6/VAMP8Schlaffen 11IFI6DDX24IFI44LIFRD1IL13RA1MAFKPAK3SAMD9LSC4MOLRIPK3
Genes (15): DDX24, EIF2AK2, IFI44L, IFI6, IFITM2, IFITM3, IFRD1, IL13RA1, ISG15, ISG20, MAFK, MSMO1, PAK3, RIPK3, SAMD9L
